Source: Rummagene, which extracts columns of genes from supplementary tables. Genes are given as human symbols even where the study used another organism, and not in the table's order.

Genes (6): HLA-DPA1, AMFR, PCLO, HBS1L, WDR41, HLA-DPB1
Column: v1.xml-Table_2-Gene_Symbol

Paper: PMC3278480
